Gene lists read by software from the paper's tables and supplementary files (Rummagene). Names were converted to human gene symbols, whatever the organism studied; row order is not kept.

Genes (8): ALDH1A2 CYP26B1 RARA RXRB RXRA RARG CRABP2 RARB
Column: ART-70-1577-s005.docx-0-Gene
Caption: quantify expression of the housekeeping genes HPRT1, 18S, and GAPDH and the target genes COL**2**  Supplementary Table 2  Click here for additional data file

Genes (12): STRA6 RARA ALDH1A3 RAI2 CYP26B1 RAI1 RXRB RARG CRABP2 RARB RXRA RARRES1
Column: ART-70-1577-s011.docx-0-Gene
Caption: relative expression of other genes active in the retinoic acid pathway (see Supplementary Table **8**)  Supplementary Table 8  Click here for additional data file

Paper: PMC6175168
